Source: Rummagene, which extracts columns of genes from supplementary tables. Genes are given as human symbols even where the study used another organism, and not in the table's order.

Genes (5): MYC, VEGFA, GAPDH, MCL1, MMP9
Column: oncotarget-07-55555.nxml--Unnamed_0
Caption: SurvivinMcl-1c-MycMMP-9VEGFGAPDH

Paper: PMC5342436
